Paper: PMC13663027
Source: Rummagene, which extracts columns of genes from supplementary tables. Genes are given as human symbols even where the study used another organism, and not in the table's order.

Column: SC-OLF-D6SC06111G-s001.pdf-0-S20; SC-017-D6SC06111G-s001.pdf-0-S20
Genes (8): HTR1E, RPS20, RPS21, RPS24, RPS26, RPS27, RPS28, RPS29
